Paper: PMC6039562
Gene lists read by software from the paper's tables and supplementary files (Rummagene). Names were converted to human gene symbols, whatever the organism studied; row order is not kept.

Column: fneur-09-00425.nxml--Factor
Caption: was conducted to identify which xenobiotic metabolizing enzymes mostly contribute to glutathione activity (Table **4**)  Linear regression analysis of xenobiotic metabolism-related genes for predicting glutathione activityModelGenesGSTM2GSTA3CYP2A5ALDH1A7UGT2A1CRYL1AKR1A1DPYSPON1
Genes (7): DPYS GSTA3 GSTM2 CRYL1 UGT2A1 AKR1A1 PON1
